Source: Rummagene, which extracts columns of genes from supplementary tables. Genes are given as human symbols even where the study used another organism, and not in the table's order.

Genes (2323): A1CF A2ML1 A4GALT AACS AASDH AASDHPPT ABAT ABCA3 ABCA5 ABHD16A ABHD17B ABLIM3 ACACB ACADM ACADSB ACAT1 ACOT13 ACOT9 ACP5 ACRBP ACSL6 ACSM3 ACTA2 ACTB ACTBL2 ACTG1 ACTG2 ACTN1 ACTN4 ACTR3B ACTR6 ACVR1 ACYP2 ADA ADAM12 ADAM19 ADAM8 ADAMTS12 ADAMTS14 ADAMTS2 ADAMTS6 ADAMTS7 ADAMTSL4 ADAMTSL5 ADGRB2 ADGRB3 ADGRF3 ADGRF4 ADGRG2 ADGRV1 ADH1A ADM ADPRS ADRB1 AEBP1 AFAP1 AFAP1L2 AFTPH AGBL4 AGFG2 AGPAT4 AGRN AGRP AGTPBP1 AGTRAP AHI1 AHNAK2 AIFM1 AIRIM AJUBA AK5 AK9 AKAP3 AKAP6 AKAP9 AKIP1 AKIRIN1 AKT1 ALDH1A1 ALDH1B1 ALDH3B1 ALDH5A1 ALDH6A1 ALDH9A1 ALDOA ALG2 ALKBH1 ALOX15 ALOX5AP ALPK2 AMDHD2 AMER3 AMIGO1 AMIGO2 AMZ1 ANAPC16 ANGEL1 ANGPT2 ANGPTL2 ANK3 ANKEF1 ANKFN1 ANKRD1 ANKRD10 ANKRD17 ANKRD35 ANKRD46 ANKS1B ANKS3 ANO1 ANO4 ANO5 ANOS1 ANTXR1 ANTXR2 ANXA1 ANXA11 ANXA2 ANXA3 ANXA5 ANXA8 ANXA8L1 AOX1 AP1M1 AP1S3 AP2A1 AP2M1 AP2S1 AP3M1 APAF1 APBA2 APIP APOC1 APOC2 APOE APOH APOL1 APOL2 APOO APOOL APPL1 AQP4 AQP7 AQP9 ARB2A ARFGEF2 ARFGEF3 ARHGAP1 ARHGAP19 ARHGAP23 ARHGAP42 ARHGAP44 ARHGDIA ARHGEF17 ARHGEF19 ARHGEF25 ARHGEF26 ARHGEF3 ARHGEF37 ARL1 ARL4C ARMC9 ARMCX3 ARMCX5 ARMH4 ARPC1B ARPC2 ARPC4 ARSI ART5 ARX ASB4 ASB8 ASCL1 ASNS ASPN ASRGL1 ASTN1 ASXL3 ATG2B ATG4A ATOSB ATP10A ATP1B2 ATP1B3 ATP2A3 ATP2B1 ATP2B3 ATP5F1A ATP5F1B ATP6V0D2 ATP6V1E2 ATP8A1 ATP9A ATP9B ATPAF1 ATPSCKMT ATRNL1 ATXN1 ATXN7L3 AUH AVEN AXL B3GALT2 B3GALT4 B3GLCT B3GNT9 B4GALNT1 B4GALT1 B4GALT2 B4GALT6 B9D1 BARX1 BASP1 BATF BAZ1B BBC3 BCAR1 BCDIN3D BCL11A BCL2A1 BCL2L1 BCL2L2 BCL7C BCL9L BCOR BEAN1 BEX1 BEX2 BEX5 BGN BHLHA15 BID BIRC7 BIVM BMF BMP1 BMP4 BMP8A BNC2 BOK BPGM BPTF BRAP BRI3 BRPF3 BRSK2 BSN BST2 BTBD19 BTBD3 BTRC C11orf24 C11orf68 C11orf87 C19orf33 C1QBP C1QTNF12 C1QTNF3 C1QTNF6 C1orf198 C1orf216 C2CD5 C2orf15 C2orf72 C5 C5AR2 C5orf46 C6orf15 C6orf89 C8orf58 C9orf43 CA8 CABP4 CACNA1B CACNA1D CACNA2D2 CACNB2 CACNB3 CADPS CALB2 CALD1 CALHM5 CALU CAMK2D CAP1 CAPG CAPN1 CAPN7 CAPNS1 CAPS2 CAPZB CARD19 CARM1 CARNMT1 CARNS1 CASC3 CASD1 CASP14 CATSPER1 CAVIN1 CAVIN3 CAVIN4 CBFA2T3 CBR4 CBX5 CBX7 CCDC102A CCDC110 CCDC112 CCDC121 CCDC122 CCDC141 CCDC149 CCDC178 CCDC181 CCDC186 CCDC25 CCDC28A CCDC47 CCDC7 CCDC74A CCDC81 CCDC9B CCIN CCL18 CCL7 CCN4 CCNG1 CCNJL CCSAP CD109 CD151 CD1A CD248 CD276 CD300C CD300LF CD55 CD58 CD70 CD80 CDA CDADC1 CDC40 CDC42SE2 CDCA4 CDH11 CDH13 CDH2 CDH3 CDK2AP1 CDKL2 CDKN1A CDNF CDR2L CDX1 CEBPB CEBPE CELF4 CELSR1 CEMIP CENPP CEP126 CEP20 CEP76 CERCAM CFAP53 CFAP70 CFAP91 CFAP95 CFL1 CGB2 CGB5 CGB7 CGB8 CHD6 CHIC1 CHKB CHN2 CHPF CHRM3 CHRNA1 CHRNB2 CHST1 CHST11 CHST14 CHST6 CHST9 CHSY3 CILP2 CIMAP2 CIPC CKLF CLASP2 CLCN5 CLDN23 CLEC11A CLEC5A CLGN CLIC3 CLIC4 CLMB CLMP CLTB CLU CLUL1 CMKLR2 CMTM3 CMTM7 CNIH3 CNIH4 CNKSR3 CNN1 CNN2 CNNM3 CNOT12 CNOT4 CNOT6L CNPY4 CNST COG3 COL10A1 COL11A1 COL12A1 COL13A1 COL16A1 COL17A1 COL18A1 COL1A1 COL1A2 COL22A1 COL24A1 COL3A1 COL4A1 COL4A2 COL5A1 COL5A2 COL5A3 COL6A1 COL6A2 COL6A3 COL7A1 COL8A1 COL8A2 COLEC12 COLGALT1 COMP COMT COPS3 COPS4 COPZ1 COPZ2 COQ8A CORIN CORO1C CORO6 COX10 COX6B2 COX7A1 COXFA4L2 CPEB3 CPNE2 CPOX CPT2 CPXM1 CPZ CRABP2 CRADD CRCP CRCT1 CREBL2 CRIP1 CRYBG2 CRYGN CS CSF2 CSMD2 CSNK1E CSPG4 CSRP1 CSRP2 CST1 CST2 CST4 CST6 CSTB CSTF1 CTAGE1 CTC1 CTDSP1 CTHRC1 CTNNA2 CTNND2 CTR9 CTSA CTSB CTSD CTSK CTSZ CTTN CTXN2 CXCL14 CXXC4 CXorf49B CYB5D1 CYB5D2 CYB5R2 CYB5R3 CYB5R5 CYBA CYFIP2 CYP26A1 CYP27C1 CYP2C8 CYP39A1 CYP4V2 CYSRT1 CYTH3 DACH1 DACT1 DACT3 DAPK3 DAPP1 DBN1 DCAF11 DCAF16 DCBLD1 DCBLD2 DCHS1 DCLRE1A DCP1B DCSTAMP DCTN4 DCX DDAH2 DDC DDX25 DDX31 DDX46 DENND11 DENND2B DERL3 DGKA DGKE DGKI DHX58 DIO2 DIPK1B DIPK1C DIRAS2 DIS3L DKC1 DKK1 DKK3 DLD DLX5 DMAC2L DMBX1 DMRT3 DMRTC1B DNAAF2 DNAH10 DNAH12 DNAH6 DNAH7 DNAJB9 DNAJC12 DNAJC21 DNAJC27 DNAJC28 DNAJC6 DNM2 DOK4 DOP1A DPH1 DPH5 DPP10 DPYSL3 DRAP1 DRC3 DRD4 DSCAML1 DTD2 DTX2 DUOX1 DUOXA1 DUSP10 DUSP14 DUSP16 DUSP19 DUSP7 DVL1 DVL3 E2F5 EAF1 EBAG9 ECM1 ECPAS EDN1 EDN3 EDNRA EDRF1 EFCAB6 EFEMP2 EFNA4 EFNB1 EFS EGFL6 EGLN3 EHBP1L1 EHD1 EHD2 EHD4 EIF2AK3 EIF4B EIF4E2 EIF5 EIF5A2 ELAC1 ELAPOR1 ELAVL4 ELK1 ELL2 ELOVL1 ELOVL2 ELP1 EMILIN1 EML3 EML5 EML6 EMP3 EMX2 EN1 ENAM ENC1 ENHO ENO1 ENOX2 ENPP4 ENPP5 ENTHD1 ENTREP1 EPB41L4B EPC2 EPDR1 EPHA2 EPHX2 EPHX4 EPM2A EPRS1 EPS8L1 EPSTI1 EPYC ERBB2 ERBB4 EREG ERMN ERO1B ERP29 ESRRG ETFDH ETFRF1 EVA1B EVPL EXOC6 EXTL1 EYS EZR FAAH2 FAAP100 FABP3 FADD FAM110A FAM117A FAM120B FAM120C FAM135B FAM169A FAM171A1 FAM171A2 FAM174B FAM178B FAM180A FAM184A FAM222A FAM227B FAM47E FAM89B FAN1 FANCC FAP FARP1 FAT3 FBLIM1 FBLN2 FBN1 FBXL12 FBXL14 FBXL16 FBXL17 FBXL19 FBXL22 FBXL4 FBXO21 FBXO32 FBXO8 FBXO9 FBXW11 FCER1G FCGR3A FEZ1 FEZF2 FGD6 FGF1 FGF11 FGF13 FGF3 FGF5 FGFBP3 FHL3 FHOD3 FIBIN FITM2 FKBP10 FKBP7 FKBP9 FKTN FLNA FLNC FLVCR1 FN1 FNDC1 FNDC3A FNDC4 FOCAD FOXA2 FOXD1 FOXF2 FOXJ3 FOXRED2 FRMD5 FRMD6 FRMD8 FSCN1 FSD1L FSTL1 FSTL3 FSTL4 FTH1 FTSJ1 FUOM FUT1 FXN FXR2 FXYD5 FZD1 FZD2 FZD7 GABRB1 GABRB3 GAL3ST4 GALNS GALR1 GAS1 GAS2 GAS2L1 GBP1 GBP2 GBP6 GC GCFC2 GCH1 GCLC GDAP1 GDPD1 GEMIN4 GFM2 GFOD1 GGN GGT5 GIN1 GIPC1 GJA1 GJA8 GJB2 GJB3 GJB4 GJC2 GKAP1 GLCCI1 GLI2 GLI3 GLIS1 GLIS2 GLMP GLRA2 GLS2 GLT8D2 GLYR1 GNA15 GNAI2 GNAZ GNRH2 GOLGA4 GON7 GP9 GPAM GPC1 GPHN GPLD1 GPNMB GPR142 GPR148 GPR158 GPR161 GPR21 GPR68 GPR75 GPR87 GPRASP3 GPRC5A GPRIN3 GPX1 GPX8 GREM1 GRIA2 GRN GRP GRSF1 GSC GSDMB GSDMC GSDME GSE1 GSTA4 GSTCD GSTO1 GTF2A1L GTF2IRD1 GTF2IRD2 GTF2IRD2B GTPBP2 GUCA1A GUCY2D GUF1 GUK1 GXYLT1 GXYLT2 H1-0 HACL1 HADH HAPLN1 HAPLN3 HCFC1R1 HDAC7 HDHD2 HECW1 HELQ HELZ HELZ2 HEPACAM2 HEPH HES4 HEXIM1 HHIP HHIPL1 HHLA2 HIC1 HINT3 HIPK2 HK3 HLA-DQB2 HLF HLX HMGA1 HMGA2 HMGN3 HMGN5 HOMER3 HOOK1 HOPX HOXA3 HOXB3 HOXB5 HOXB6 HOXB7 HOXB8 HOXB9 HOXC4 HPCA HPD HRH1 HS3ST3A1 HSD17B4 HSD17B6 HSDL2 HSF2BP HSPA4L HSPB1 HSPB2 HSPG2 HTATSF1 HTRA1 HTRA3 HVCN1 IAH1 IARS1 IBSP ICAM5 ID3 IER5 IER5L IFI27 IFI30 IFI44 IFITM3 IGDCC4 IGF2 IGF2BP1 IGFBP1 IGFBP3 IGFL1 IGFL2 IGFL3 IGLON5 IGSF9 IHO1 IKBIP IKZF5 IL11 IL1RAP IL1RN IL20RB IL23R IL31RA IL32 IL4I1 IL6R ILK IMMP1L INAFM1 INF2 ING3 INHBA INIP INPP4B INPPL1 INSIG2 INSM1 INSYN2B INTS10 IRAG1 IRAK1BP1 IRF7 IRS1 ISG15 ISL1 ISL2 ISLR ISLR2 ISM1 ISOC1 ITFG2 ITGA11 ITGA3 ITGA5 ITGAX ITGB1 ITGB1BP2 ITGB2 ITGB4 ITGB5 ITGB6 ITPA ITPRIP ITPRIPL2 IVL JADE1 JADE2 JOSD1 JPH2 JPT1 JUP KANK2 KANK4 KAT2B KAT6B KATNAL2 KBTBD3 KBTBD6 KBTBD7 KCNB1 KCND2 KCNH2 KCNH6 KCNH7 KCNJ11 KCNJ3 KCNK10 KCNK3 KCNMB1 KCNN4 KCNS3 KCP KCTD10 KCTD11 KCTD15 KCTD6 KDM8 KERA KIAA0319 KIAA0930 KIAA1217 KIAA1328 KIAA1549L KIAA1958 KICS2 KIF1A KIF21A KIF26B KIF3B KIF5C KIF7 KLB KLHDC10 KLHDC2 KLHDC7B KLHL13 KLHL15 KLHL32 KLHL36 KLHL9 KLK10 KLK2 KLK4 KLK6 KLK7 KLK8 KLK9 KLKB1 KMT2C KRABD2 KRIT1 KRT14 KRT15 KRT16 KRT17 KRT19 KRT222 KRT6A KRT6B KRT6C KRT7 KRT78 KRT79 KRT9 KRTAP3-3 KRTAP5-5 KYNU L2HGDH LAMA4 LAMB2 LAMB3 LAMC2 LAMP5 LANCL2 LARP1B LARP4 LARP7 LARS1 LASP1 LATS2 LAYN LBH LBX2 LCA5L LCAT LCN1 LDHA LDLRAD2 LEF1 LEMD1 LEMD3 LETMD1 LGALS1 LGALS9 LHB LIAS LIFR LIMD1 LIME1 LIMK1 LIMS2 LIN52 LINGO4 LMBR1 LMBRD1 LMCD1 LMNA LMO7 LMOD1 LONRF2 LOX LOXL1 LOXL2 LOXL3 LRBA LRFN4 LRP1 LRP1B LRRC15 LRRC17 LRRC2 LRRC32 LRRC8A LRRIQ4 LRRN4CL LRRTM2 LTBP1 LTBP2 LUM LURAP1 LUZP2 LY6D LY6E LYPD2 LYPD3 LYRM1 LYRM2 LYRM7 LZTS2 MAB21L2 MAEL MAF MALL MAN2A2 MAP2 MAP2K4 MAP2K6 MAP3K6 MAP4 MAP4K4 MAP7 MAP7D1 MAP7D2 MAPK4 MAPK7 MAPK9 MARCHF2 MARCKS MARCO MARVELD1 MAST2 MATN2 MATR3 MBLAC2 MBOAT2 MBP MC2R MC5R MCCC1 MCEE MCEMP1 MCF2L MCMDC2 MCOLN3 MDFI MDH1B ME1 MEAK7 MED15 MED23 MED9 MEGF6 MEGF9 MEIS3 MELTF METAP2 METRNL METTL14 METTL16 MEX3A MEX3B MEX3D MFAP2 MFAP5 MFGE8 MFRP MFSD6 MGAT4B MIA2 MICA MICAL2 MIER2 MIOS MIS12 MISO1 MITF MKKS MLEC MLYCD MMAB MMD2 MME MMGT1 MMP11 MMP12 MMP13 MMP14 MMP17 MMP19 MMP2 MMP23B MMP28 MMP7 MMP8 MMP9 MMRN1 MN1 MNMIP1 MOAP1 MON2 MOV10L1 MPP7 MPRIP MPV17 MRAP2 MRC2 MRGPRF MRM3 MROH6 MRPS6 MRS2 MRTFA MSANTD3 MSC MSLN MSRB3 MSX2 MTERF2 MTHFD2L MTM1 MTMR12 MTMR2 MTNAP1 MTO1 MTRFR MTRR MTSS1 MTURN MTUS2 MUC16 MUC4 MVB12A MVP MX1 MX2 MXRA5 MXRA8 MYADM MYEF2 MYEOV MYH11 MYH13 MYH6 MYH9 MYL12A MYL4 MYL6 MYL9 MYLK MYO1C MYO1E MYO9B MYOF MYOM3 MYRIP MZT2A NAA16 NAA25 NAA30 NAALADL1 NAB2 NAGA NAGK NAGS NAP1L2 NARS1 NARS2 NBEA NBL1 NCAM1 NCBP1 NCF2 NCKAP5L NCOA1 NCOA5 NDFIP1 NDST4 NDUFA5 NECAP1 NECAP2 NECTIN4 NEDD4L NEK4 NET1 NETO1 NEURL1 NFASC NFATC4 NFXL1 NID2 NINJ2 NIPBL NKAIN4 NKD1 NKD2 NKIRAS2 NKRF NKX3-2 NLGN1 NLK NME1-NME2 NME5 NMI NMNAT3 NMU NMUR2 NNMT NOD2 NOG NOL11 NOP10 NOP14 NOTCH3 NOTUM NOX4 NPR2 NPR3 NR3C2 NRBP1 NRCAM NREP NRG2 NRIP3 NRM NRP2 NRXN1 NSA2 NSF NSUN6 NT5DC1 NT5DC2 NTAN1 NTF3 NTF4 NTM NTMT2 NTNG2 NTRK2 NUAK1 NUAK2 NUBPL NUCB2 NUDT7 NUDT9 NUMBL NUP214 NUP88 NUPR1 NUTF2 NXF2B NXN NXPH3 OARD1 OASL OBP2A ODC1 OGDHL OLFML2A OLFML2B OLR1 OPCML OPHN1 OPN3 OR51E1 ORAI3 ORC5 OSBPL3 OSBPL5 OSCAR OSM OTULINL OXT OXTR P2RY2 P3H1 P3H3 P3H4 P4HA1 P4HA3 PABIR1 PACRG PACS1 PACSIN1 PADI1 PADI3 PAH PAIP2B PAK3 PAK5 PALLD PANK1 PANX1 PAPOLA PARD6G PARM1 PARP12 PARP14 PARVA PAX8 PCCA PCDH7 PCDHA1 PCDHB9 PCED1B PCLO PCMT1 PCOLCE PCSK1 PCSK5 PCSK6 PDCD4 PDE12 PDE3B PDE4A PDE4DIP PDGFB PDGFC PDGFRB PDIK1L PDK4 PDLIM2 PDLIM3 PDLIM4 PDLIM7 PDPK1 PDPN PDSS2 PDX1 PEDS1 PEG10 PELO PERM1 PEX1 PEX3 PEX5L PEX6 PEX7 PFDN1 PGAM1 PGAP1 PGPEP1 PHETA2 PHF13 PHF8 PHIP PHKA1 PHKB PHLDA2 PHLDA3 PHLDB1 PHLPP1 PHOSPHO2 PHYHIPL PIAS2 PIAS3 PIEZO1 PIGN PIGP PIP5K1B PIR PITPNA PITX1 PITX2 PITX3 PKD1L2 PKM PKMYT1 PLA2G12A PLA2G15 PLA2G2F PLA2G5 PLA2R1 PLAAT1 PLAAT2 PLAAT3 PLAGL2 PLAT PLAU PLAUR PLCB3 PLCD3 PLCL2 PLD6 PLEC PLEK2 PLEKHB1 PLEKHF1 PLEKHG2 PLEKHG5 PLEKHN1 PLEKHO1 PLIN3 PLK3 PLOD1 PLOD2 PLPP4 PLPP5 PLPP7 PLPPR1 PLS3 PLSCR3 PLXDC1 PLXNA1 PM20D2 PMEPA1 PML PMPCB PNPLA7 PODNL1 POGLUT2 POLA1 POLR1B POLR3A POLR3B POM121 POM121C PORCN POSTN POU5F1 POU6F2 PPA2 PPARD PPEF1 PPFIA2 PPFIA4 PPFIBP1 PPIC PPM1A PPM1D PPM1E PPP1R13L PPP1R14B PPP1R18 PPP1R3B PPP1R3G PPP1R9A PPP2R1B PPP2R5A PPP2R5C PPP4C PPP4R4 PPP6C PRAG1 PRDM1 PRDM6 PRDM8 PRDX3 PREPL PRICKLE3 PRIM1 PRKAG1 PRKAG2 PRKAR2B PRKCE PRKN PRLR PRMT9 PROM2 PROX1 PRPF8 PRPSAP2 PRR16 PRR5L PRRX1 PRRX2 PRSS22 PRSS23 PRSS36 PRSS53 PRUNE1 PSAT1 PSCA PSMC3 PSORS1C1 PSORS1C2 PSPH PTAR1 PTCD3 PTCH1 PTGDR2 PTGES PTGFRN PTGIR PTGR3 PTHLH PTK7 PTMA PTPN12 PTPN3 PTPRN2 PTPRU PTTG1IP PURG PUS7L PXDN PXDNL PYCARD PYGL QDPR QRSL1 RAB11FIP5 RAB26 RAB31 RAB32 RAB34 RAB39B RAB3C RAB3D RAB3IL1 RAB3IP RAB42 RAB4A RAB8A RAB9B RABEP1 RAC1 RADX RAET1L RAI14 RALA RALB RALGAPA1 RALGAPA2 RALGAPB RALGPS1 RALYL RANBP2 RAP1GAP2 RAP2B RARA RARG RARRES2 RASA3 RASD1 RASGRF2 RAVER2 RBFOX1 RBM11 RBM18 RBM20 RBM23 RBM26 RBM48 RBMX RBX1 RCC2 RCHY1 RCN3 RDH11 RDH12 RELA RELB RELCH REPS1 RETN RETREG1 RFK RFLNB RFTN1 RFX8 RFXAP RGS16 RGS20 RGS7 RHBDF1 RHBDF2 RHCE RHOC RHOD RHOF RHOG RIC3 RIC8B RIN3 RINT1 RIOK1 RIOK2 RIPOR1 RIPPLY2 RLIG1 RMDN3 RMI1 RNASET2 RND3 RNF125 RNF135 RNF138 RNF144A RNF149 RNF167 RNF20 RNF215 RNF34 RNF41 RNF7 RNH1 ROBO3 RPA1 RPGR RPH3AL RPL39L RPL6 RPL7L1 RPP14 RPRD1A RPRD1B RPRD2 RPS3A RPS6KA3 RPS6KA4 RPS6KA5 RPS6KA6 RRAD RRAS RSAD2 RSBN1 RSBN1L RTKN2 RTL8C RTN1 RTN4R RUFY1 RUNX1 RUNX2 RXYLT1 S100A10 S100A11 S100A16 S100A2 S100A3 S100A4 S100A5 S100A6 SACK1A SACM1L SALL4 SAMD14 SARAF SART3 SATL1 SAYSD1 SBNO2 SCAMP5 SCARF2 SCEL SCML2 SCN3B SCN5A SCNM1 SCO1 SCT SCUBE2 SCUBE3 SCYL1 SDC1 SEC11C SEC14L2 SEC14L5 SEC23A SEC23B SEC63 SECISBP2 SELENOI SELENOP SELPLG SEMA4C SEMA7A SEPTIN8 SERPINA10 SERPINA6 SERPINB2 SERPINB3 SERPINH1 SERTAD1 SERTAD3 SESN1 SETBP1 SETD6 SF3B4 SFN SFRP2 SFTA2 SFXN3 SGIP1 SGMS1 SGSM1 SH3BGRL3 SH3BP2 SH3GL1 SH3GLB1 SH3PXD2B SHC1 SHF SHFL SHISA2 SHISA4 SHISA5 SHKBP1 SHOX SHOX2 SHTN1 SIAE SIGLEC1 SIGLEC12 SIK3 SIPA1 SKI SLAIN1 SLAMF9 SLC10A3 SLC10A5 SLC11A1 SLC11A2 SLC12A4 SLC15A3 SLC16A11 SLC16A3 SLC16A5 SLC17A1 SLC18B1 SLC1A4 SLC20A1 SLC22A5 SLC23A2 SLC24A2 SLC25A20 SLC25A38 SLC25A44 SLC25A5 SLC2A1 SLC2A13 SLC30A9 SLC35E4 SLC35F2 SLC39A1 SLC39A13 SLC39A4 SLC41A1 SLC44A2 SLC46A1 SLC48A1 SLC49A3 SLC4A8 SLC52A3 SLC6A1 SLC6A6 SLC75A1 SLC7A1 SLC7A2 SLC7A7 SLC8A2 SLC8A3 SLC8B1 SLITRK3 SLN SMAD3 SMAD4 SMAD5 SMAD6 SMARCA2 SMCO2 SMCR8 SMIM11 SMIM3 SMIM8 SMO SMPX SMTN SNAI2 SNAP25 SNAPC2 SNTG2 SNX13 SNX14 SNX33 SNX9 SOCS2 SOHLH2 SORCS2 SOS2 SOWAHA SOX11 SOX4 SP4 SP6 SPARC SPATS2L SPECC1 SPHK1 SPNS1 SPOCD1 SPOCK1 SPON2 SPRYD4 SPSB1 SPTB SRGAP2 SRGAP3 SRPK2 SRPX2 SRR SRSF4 SRSF8 SSC5D SSH3 SSTR1 SSX2IP ST18 ST6GAL2 ST7L ST8SIA2 ST8SIA3 STAG2 STARD7 STAT2 STBD1 STEEP1 STIM2 STK33 STOX1 STRA6 STRBP STX4 STXBP1 STXBP5L SUCO SUGCT SULF1 SULF2 SUOX SYBU SYDE1 SYNC SYNDIG1 SYNGR1 SYNJ1 SYNJ2BP SYP SYT7 SYT8 SYT9 SYTL2 SYTL4 TAB3 TACSTD2 TADA2B TAF1 TAF5 TAF9B TAFA5 TAGLN TAGLN2 TAP1 TAPBP TAPT1 TATDN3 TAX1BP3 TBC1D14 TBC1D15 TBC1D2 TBX15 TBX18 TBX2 TBX5 TCF3 TCF7L1 TCHP TCIRG1 TCTA TDP2 TDRD6 TEAD3 TENT4B TENT5A TENT5C TEX2 TFAM TFAP2A TFAP2E TFB2M TFCP2 TFG TG TGFA TGFB1 TGFB1I1 TGFB2 TGFBI TGFBR3 TGIF1 THAP5 THAP6 THAP9 THBS2 THBS3 THEM4 THNSL1 THOC2 THRB THTPA THY1 TICAM1 TIGD4 TIMM10B TIMP2 TIMP3 TINAGL1 TK1 TLCD4 TLE3 TM4SF1 TM4SF19 TM6SF2 TMBIM1 TMC2 TMC6 TMED6 TMED8 TMEFF1 TMEM114 TMEM116 TMEM121B TMEM127 TMEM131 TMEM132A TMEM158 TMEM170B TMEM192 TMEM200A TMEM200B TMEM200C TMEM204 TMEM209 TMEM220 TMEM229A TMEM229B TMEM232 TMEM240 TMEM26 TMEM38B TMEM40 TMEM41A TMEM43 TMEM44 TMEM45A TMEM70 TMEM72 TMEM92 TMOD2 TMPRSS4 TMSB10 TMSB15A TMT1A TMX4 TNFAIP2 TNFAIP6 TNFRSF10B TNFRSF12A TNFRSF18 TNFRSF4 TNFRSF6B TNFRSF9 TNFSF11 TNFSF12-TNFSF13 TNFSF4 TNFSF9 TNIP1 TNK2 TNNI2 TNPO1 TNS4 TOGARAM1 TOM1 TOP2B TPBG TPD52 TPM1 TPM2 TPM4 TPPP TPRA1 TPRG1 TPTE TRADD TREM1 TREM2 TRIB2 TRIL TRIM16 TRIM2 TRIM29 TRIM4 TRIM47 TRIM59 TRIM69 TRIM8 TRIP10 TRIP6 TRIQK TRMO TRMT10B TRMT9B TRPC3 TRPM6 TRPV2 TRPV4 TSHZ1 TSKU TSNAX TSPAN12 TSPAN13 TSPAN15 TSPAN18 TSPAN4 TSPAN7 TSPAN9 TSPO TSPYL1 TSTD2 TTC12 TTC17 TTC19 TTC7A TTLL11 TTLL6 TTLL7 TTYH3 TUBB TUBB1 TUBB3 TUBB6 TUBE1 TUSC3 TWF2 TWIST1 TXLNG TXNDC16 TYMP TYROBP TYW1 TYW3 UACA UBAC2 UBE2D4 UBE2E2 UBE2I UBE3D UBL3 UBN2 UBTD1 UCN2 UGT1A6 UGT1A9 UHRF1 UNC119B UNC13A UNC13B UNC13D UNC5B UNC79 UNC80 UNC93B1 UPK3B UPP1 UPRT USB1 USH2A USP13 USP16 USP2 USP27X UTP20 VAPB VASN VASP VBP1 VCAN VCL VDR VEGFD VGLL2 VGLL4 VILL VIM VMP1 VPS33A VSNL1 VSTM4 VTN WAC WDFY2 WDR1 WDR17 WDR20 WDR31 WDR35 WDR37 WDR7 WDR86 WDR89 WFDC1 WFDC10B WFDC2 WIZ WNK2 WNT10A WNT2 WNT5A WNT5B WNT7A WSCD1 WT1 WTIP WWC3 XAF1 XBP1 XDH XIRP1 XK XKR5 XKR7 XXYLT1 XYLT2 YEATS4 YIF1B YTHDC1 YWHAE ZBED1 ZBED2 ZBTB24 ZBTB33 ZBTB39 ZBTB40 ZC3H14 ZC3H7A ZCWPW2 ZDHHC7 ZDHHC8 ZFAND1 ZFAND4 ZFP14 ZFP3 ZFP36L1 ZFPM2 ZFR ZFYVE21 ZFYVE9 ZHX1 ZKSCAN1 ZMYND11 ZMYND12 ZNF10 ZNF14 ZNF180 ZNF181 ZNF185 ZNF24 ZNF253 ZNF268 ZNF280B ZNF30 ZNF33A ZNF33B ZNF365 ZNF37A ZNF395 ZNF396 ZNF397 ZNF398 ZNF407 ZNF429 ZNF469 ZNF474 ZNF493 ZNF507 ZNF510 ZNF521 ZNF532 ZNF594 ZNF596 ZNF620 ZNF658 ZNF664 ZNF668 ZNF682 ZNF721 ZNF737 ZNF740 ZNF75D ZNF782 ZNF800 ZNF91 ZRANB3 ZSCAN31 ZSCAN5A ZSWIM4 ZSWIM5 ZYX ZZEF1 ZZZ3
Column: CAS-116-643-s005.xlsx-Supplementary_Table_S4-Supplementary_Table_S4_MMP11_correlation_genes_MMP11_DEGs_and_EMT_hallmark_genes

Genes (1292): A1CF ABAT ABCB1 ABCC12 ABCC8 ACE2 ACMSD ACSL6 ACSM6 ACTL6B ACVR1C ADAM18 ADAMTS12 ADAMTS19 ADAMTS20 ADAMTS7 ADARB2 ADCY1 ADCY8 ADCYAP1 ADGRA1 ADGRB3 ADGRF3 ADGRG2 ADGRG5 ADGRV1 ADH1A ADH1B ADIPOQ AEBP1 AFM AFP AGBL4 AGT AGTR2 AGXT2 AICDA AKAIN1 AKAP6 AKR1C4 ALB ALDH1A1 ALKAL2 ALOX12B ALPK2 AMBP AMDHD1 AMER2 AMER3 AMHR2 AMIGO1 AMY1A AMY1B AMY2A AMY2B ANGPTL1 ANGPTL3 ANGPTL5 ANKRD1 ANKRD34C ANKRD62 ANKRD7 ANKS1B ANO3 ANPEP ANTXR1 ANXA8L1 AOX1 AP3B2 APELA APLP1 APOBEC2 APOBEC4 APOH AQP12A AQP12B AQP3 AQP4 AQP8 ARFGEF3 ARG2 ARHGAP36 ARHGDIG ARHGEF26 ARL5C ARMC3 ARPP21 ARSI ART3 ARX ASB4 ASB5 ASCL1 ASCL5 ASPDH ASPNAT ASTN1 ATCAY ATP1A2 ATP1A3 ATP1B2 ATP2A3 ATP2B2 ATP2B3 ATP4A ATP6V0E2 ATRNL1 AVPR1B AZGP1 B3GALT2 B3GAT1 BAIAP3 BANF2 BEST3 BEX1 BEX2 BEX5 BHLHA15 BMP5 BPIFA1 BPIFB2 BPIFB4 BRINP2 BRS3 BRSK2 BSN BSND BTBD17 C10orf53 C19orf81 C1QL1 C1QTNF3 C1QTNF8 C1orf87 C21orf58 C22orf42 C2CD4A C2CD4B C4orf50 C5 C5orf46 C6 C6orf15 C6orf58 C7 C8A CA10 CA4 CA8 CABP7 CACNA1A CACNA1B CACNA2D2 CACNB2 CACNG2 CACNG3 CACNG5 CACNG7 CADM2 CADPS CALB2 CALCA CALCB CALML5 CALN1 CALY CAMK2B CAMK2N2 CAMKV CAND2 CAPSL CARMIL3 CARTPT CASKIN1 CASP14 CBLIF CBS CBY2 CCDC110 CCDC141 CCDC158 CCDC175 CCDC178 CCDC181 CCDC188 CCDC190 CCDC38 CCKAR CCKBR CD300LG CD70 CDH10 CDH12 CDH19 CDH22 CDHR1 CDHR3 CDK5R2 CDKL2 CDO1 CEACAM18 CEACAM20 CEL CELA2A CELA2B CELA3A CELA3B CELF3 CELF4 CELF5 CEND1 CEP126 CERKL CERS1 CES5A CFAP107 CFAP53 CFAP61 CFAP65 CFAP70 CFAP91 CFAP95 CFAP97D2 CFAP99 CFC1 CFC1B CGB3 CGB5 CHD5 CHGA CHGB CHRDL1 CHRM3 CHRNA9 CHRNB2 CHRNB3 CHST9 CIB4 CIMIP2A CIMIP6 CIROZ CLCNKA CLDN19 CLGN CLPS CLPSL1 CLPSL2 CLU CLVS2 CMA1 CNGA3 CNIH2 CNTFR CNTN2 CNTN5 CNTNAP4 CNTNAP5 COL10A1 COL11A1 COL12A1 COL1A1 COL1A2 COL25A1 COL28A1 COL5A1 COL7A1 COL8A2 COL9A1 COL9A3 COX6A2 CPA1 CPA2 CPA5 CPB1 CPB2 CPE CPLX2 CPN1 CPS1 CPZ CRB1 CRH CRHBP CRISP2 CRISP3 CRYBA2 CRYGN CRYM CSF2 CSMD3 CSN1S1 CST1 CST4 CST6 CTHRC1 CTNNA2 CTNND2 CTRB1 CTRB2 CTRC CTSG CTXN2 CTXND1 CUZD1 CXCL14 CXXC4 CYP1A1 CYP1A2 CYP24A1 CYP26A1 CYP2C8 CYP46A1 CYP4A11 CYP4F22 DAB1 DACH1 DACH2 DAO DCAF12L1 DCDC1 DCX DDC DDX25 DEFA6 DGKK DHRS2 DIRAS1 DIRAS2 DISP3 DLGAP1 DLGAP3 DLK1 DLL3 DMRTA2 DMRTC1B DNAH9 DNAI1 DNAI3 DNAJC12 DNAJC6 DNER DOCK3 DPEP1 DPP10 DPP6 DPYSL5 DRC7 DSCAM DSCAML1 DSG1 DTNA DUSP15 DUSP26 DYNC1I1 ECE2 EDN3 EEF1A2 EFNB3 EFR3B EGF EIF4E1B ELAPOR1 ELAVL3 ELAVL4 ELOVL2 EML5 EN1 ENAM ENHO ENPP2 ENPP3 ENTHD1 EPCIP EPHA8 EPO EPYC ERBB4 ERICH2 ERICH3 ERICH4 ERMN ERO1B ERP27 ESRRG ETNPPL EZHIP F10 F11 F2 F5 F7 FAM131C FAM133A FAM135B FAM163A FAM169A FAM178B FAM180B FAM184A FAM217A FAM222A FAM237A FAM240A FAM240C FBLL1 FBXL16 FBXO15 FBXW12 FCAMR FCER2 FCN2 FCRL4 FEV FFAR1 FFAR2 FGA FGB FGF12 FGF13 FGF14 FGF17 FGL1 FITM1 FLT3 FMN2 FN1 FOXA2 FOXC2 FOXL2 FOXL2NB FOXN4 FOXP2 FRRS1L FSTL4 FSTL5 FTCD FXYD2 FYB2 G6PC1 G6PC2 GABRA1 GABRA2 GABRB1 GABRB3 GABRG2 GAD2 GADD45G GAGE10 GALNT13 GALNT8 GALR1 GAMT GARIN1B GAS2 GAST GATA5 GATM GC GCG GCH1 GCK GDAP1L1 GDF10 GFRA1 GGTLC2 GHRH GIPR GJB2 GJB6 GJC3 GJD2 GKAP1 GLIPR1L2 GLIS1 GLRA1 GLRA2 GLRA3 GLYATL3 GMNC GNAO1 GNAZ GNG4 GNMT GP2 GP9 GPD1 GPHA2 GPLD1 GPM6A GPR119 GPR142 GPR148 GPR150 GPR158 GPR162 GPR22 GPR37 GPR6 GPR87 GPRASP1 GPX3 GRIA1 GRIA2 GRIA3 GRIK5 GRIN1 GRM1 GRM4 GRM7 GRP GRPR GSG1 GSTA1 GSTA2 GSTA3 GUCA1A GUCA1C GUCY2C H2AL3 HAO1 HAP1 HAPLN1 HCN1 HCN2 HDGFL1 HEPACAM HEPACAM2 HFM1 HHATL HLF HMGCLL1 HOGA1 HPCA HPCAL4 HPD HPN HRH3 HS3ST4 HS6ST3 HSD17B6 HSPA4L HTR1E HYDIN IAPP ICA1L ICAM5 IFI27 IFNA1 IFNL2 IGF2BP1 IGFBPL1 IGFL1 IGFL2 IGFL3 IGFN1 IGLON5 IGSF1 IL17A IL17F IL20 IL36G IL36RN INA INHA INS INSL4 INSM1 INSYN2B IQSEC3 IRX1 IRX2 ISG15 ISL1 ISLR ISM1 ITGA11 ITIH1 JAKMIP2 JPH3 KANK4 KCNA1 KCNA4 KCNA5 KCNA6 KCNB1 KCNB2 KCNC1 KCNC2 KCNH2 KCNH3 KCNH5 KCNH6 KCNH7 KCNJ11 KCNJ16 KCNJ3 KCNJ5 KCNJ6 KCNK10 KCNK16 KCNK3 KCNMB2 KCNQ2 KCNV1 KCTD16 KCTD19 KCTD4 KCTD8 KERA KHDRBS2 KIAA0319 KIAA0408 KIF12 KIF19 KIF1A KIF5A KIF5C KIRREL2 KL KLB KLHL1 KLHL32 KLK1 KLK12 KLK15 KLK2 KLK4 KLKB1 KLRG2 KNCN KRT14 KRT16 KRT17 KRT20 KRT222 KRT24 KRT3 KRT33B KRT34 KRT40 KRT5 KRT6C KRT71 KRT78 KRT79 KRT81 KRTAP2-3 KRTAP5-5 KSR2 LCE3D LCN1 LDLRAD1 LEP LGALS1 LGALS7 LGALS7B LGI1 LGI3 LHFPL1 LHFPL3 LHFPL4 LINGO2 LINGO4 LMNTD1 LMO1 LMO3 LMX1B LONRF2 LOXL2 LRP1B LRP2 LRRC10B LRRC15 LRRC2 LRRC26 LRRC4 LRRC4B LRRC53 LRRC9 LRRIQ1 LRRN3 LRRTM2 LRRTM4 LRTM1 LUZP2 LY6D LYPD2 LYPD8 MAB21L2 MAGEB17 MAMLD1 MANSC4 MAP2 MAP3K15 MAP6 MAP7D2 MAPK10 MAPK4 MAPK8IP1 MAPK8IP2 MAPT MARCHF10 MARCHF11 MARCHF4 MAST1 MAT1A MATN4 MB MBD3L1 MBOAT4 MCCD1 MCOLN3 MDH1B MEP1B MFAP2 MGAT4C MKRN3 MLNR MLXIPL MMD2 MMP11 MMP13 MMP14 MMP26 MMP8 MMRN1 MORC1 MORN5 MPP2 MPPED1 MRGPRX2 MRLN MROH9 MS4A3 MS4A8 MSI1 MT1G MT1H MT3 MTMR7 MTNR1B MTUS2 MUC15 MUC19 MUC2 MUCL1 MXRA8 MYH6 MYH7 MYH8 MYL2 MYL7 MYLK2 MYMX MYO3A MYOC MYRIP MYT1 MYT1L NALF2 NANOS1 NAP1L2 NAP1L5 NAT16 NBEA NCAM1 NDST4 NECAB2 NEFL NEFM NELL1 NETO1 NEURL1 NEUROD1 NEXMIF NFASC NIM1K NKAIN1 NKAIN4 NKX1-2 NKX2-2 NKX2-8 NKX3-2 NKX6-1 NKX6-3 NLGN1 NOG NOL4 NOS1 NOVA1 NPAP1 NPBWR1 NPHS1 NPIPA2 NPM2 NPR3 NPW NR0B1 NRAP NRCAM NRG2 NRSN1 NRXN1 NSG1 NSG2 NT5C1A NTF4 NTM NTMT2 NTRK2 NUCB2 NUPR2 NYAP1 OBP2A ODAD2 ODAD3 ODAPH OGDHL OGN OLFM3 OLIG2 OLIG3 ONECUT1 OPN1SW OPRD1 OR10G4 OR2L13 OR2T10 OR8G5 ORM1 OSTN OTC OTOGL OTOP3 OTOS OXGR1 OXT P2RX1 P2RX6 PABPC1L2A PABPC1L2B PACRG PACSIN1 PADI1 PAH PAIP2B PAK3 PAK5 PAPPA2 PARM1 PAX1 PAX2 PAX6 PCARE PCDH10 PCDH15 PCDH7 PCDHA2 PCDHA8 PCDHB1 PCK1 PCLO PCP4 PCSK1 PCSK1N PCSK2 PDIA2 PDK4 PDZD4 PEG10 PEMT PERCC1 PEX5L PHF21B PHF24 PHOX2B PHYHIPL PI16 PIP PIPOX PIRT PITX3 PKP1 PLA2G1B PLA2G2A PLAAT1 PLAT PLD5 PLIN1 PLP1 PLPP4 PLPPR1 PM20D1 PMP2 PNLDC1 PNLIP PNLIPRP1 PNMA6F PNMA8A PNMA8C PNMT PODNL1 PON1 POTEI POU3F3 POU6F2 PPEF1 PPFIA4 PPM1E PPP1R1A PPP1R42 PPP4R4 PPY PRAC2 PRB1 PRB2 PRIMA1 PRKCG PRLHR PRLR PRMT8 PRODH2 PROK1 PROX1 PROZ PRPH PRR18 PRR35 PRRT1B PRRT3 PRSS1 PRSS2 PRSS3 PRSS54 PRSS58 PRUNE2 PTF1A PTGDR2 PTPRN PTPRN2 PTPRT PTX3 PVALEF QPCT RAB26 RAB39A RAB39B RAB3B RAB3C RADX RALYL RAP1GAP2 RASD1 RASGRF1 RBFOX1 RBFOX3 RBM20 RBPJL RDH12 RDH8 REEP2 REG1A REG3A REG3G RELN RET RETNLB RFPL2 RFX6 RFX8 RGN RGR RGS11 RGS7 RIC3 RIIAD1 RIMBP2 RIMS2 RIMS4 RIPPLY2 RND2 RNF182 RNF212 ROS1 RPH3A RPH3AL RPL10L RPRML RPS6KA6 RTBDN RTL4 RTL5 RTN1 RTN4RL1 RTP2 RUNDC3A RUNDC3B RXRG RYR2 S100A12 S100Z SACK1C SAXO2 SBK2 SBSN SCAMP5 SCARA5 SCARF2 SCG2 SCG3 SCG5 SCGB1C1 SCGB1C2 SCGB1D2 SCGB2A1 SCGB2A2 SCGB3A1 SCGN SCML2 SCN1A SCN2A SCN3A SCN3B SCN5A SCNN1B SCNN1G SCRG1 SCRT1 SCRT2 SCT SEC11C SEMA7A SERPINA1 SERPINA10 SERPINA11 SERPINA6 SERPINA7 SERPINA9 SERPINB3 SERPIND1 SERPINI1 SERPINI2 SERTM1 SERTM2 SEZ6 SEZ6L SFRP1 SFTPC SGCZ SGSM1 SH3GL2 SH3GL3 SHISA7 SHISA9 SHISAL2B SHOX SIM1 SLC12A1 SLC12A5 SLC13A2 SLC16A11 SLC16A12 SLC16A9 SLC17A1 SLC17A2 SLC17A3 SLC17A8 SLC1A2 SLC24A5 SLC25A48 SLC29A4 SLC2A2 SLC30A2 SLC30A8 SLC32A1 SLC35F3 SLC35F4 SLC38A11 SLC38A3 SLC38A4 SLC38A8 SLC39A5 SLC43A1 SLC4A1 SLC4A10 SLC4A4 SLC4A8 SLC5A5 SLC5A7 SLC5A8 SLC6A13 SLC6A17 SLC6A19 SLC6A4 SLC7A14 SLC7A2 SLC7A8 SLC8A2 SLC8A3 SLCO4C1 SLIT1 SLITRK1 SLITRK2 SLURP1 SMIM18 SMIM32 SMLR1 SMOC1 SNAP25 SNAP91 SNCA SNCB SNTG1 SNTG2 SOHLH2 SORCS1 SOST SOWAHA SOX11 SPACA3 SPAG6 SPANXN3 SPATA4 SPATS1 SPINK1 SPINK4 SPINK9 SPMIP5 SPOCD1 SPOCK3 SPTB SPTBN4 SPX SRCIN1 SRRM4 SSTR1 SSTR2 SSTR3 ST18 ST8SIA2 ST8SIA3 ST8SIA5 STAB2 STK33 STMN4 STMND1 STRA8 STXBP1 STXBP5L STYXL2 SUGCT SUSD4 SV2B SVOP SYCN SYNGR4 SYP SYSRN SYT10 SYT14 SYT16 SYT3 SYT4 SYT5 SYT6 SYT7 SYT9 TACR1 TAFA4 TAGLN3 TAT TBL1Y TBX5 TBXT TCEAL2 TCEAL5 TCEAL6 TCERG1L TCL1A TDRD9 TEKT2 TENM1 TENT5C TEX11 TEX19 TF TGM5 TLCD3B TMED6 TMEM114 TMEM132D TMEM145 TMEM151A TMEM151B TMEM158 TMEM178B TMEM179 TMEM196 TMEM229A TMEM252 TMEM271 TMEM40 TMEM52 TMEM59L TMEM61 TMEM63C TMEM72 TMEM74 TMOD1 TMPRSS11D TMPRSS11E TMPRSS12 TMPRSS6 TNFSF11 TNR TNS4 TOGARAM2 TOX TPH2 TPPP TPSG1 TRIM50 TRIM9 TRPC7 TRPM3 TSPAN19 TSPAN7 TSPEAR TTBK1 TTC23L TTLL6 TTLL7 TTPA TTR TTYH1 TUBB4A TUNAR TWIST1 UCMA UCN2 UCN3 UGT2B11 UGT2B17 UGT2B28 UGT2B4 UMOD UNC13A UNC5D UNC79 UNC80 URAD USH1G USH2A USP2 USP27X VCX3A VGF VGLL2 VIP VIPR2 VSTM2A VSX1 VTN VWA5B2 VWC2L VWDE WDR17 WNK2 WNK3 WNK4 WNT2 WNT4 WNT5A WNT7A XAGE3 XKR4 XKR5 XKR7 ZAN ZDHHC22 ZFP57 ZFR2 ZG16 ZIC1 ZIM2 ZNF157 ZNF483 ZNF536 ZNF98 ZPBP ZSCAN1 ZSWIM2
Column: CAS-116-643-s005.xlsx-Supplementary_Table_S4-Unnamed_1

Genes (200): ABI3BP ACTA2 ADAM12 ANPEP APLP1 AREG BASP1 BDNF BGN BMP1 CADM1 CALD1 CALU CAP2 CAPG CCN1 CCN2 CD44 CD59 CDH11 CDH2 CDH6 COL11A1 COL12A1 COL16A1 COL1A1 COL1A2 COL3A1 COL4A1 COL4A2 COL5A1 COL5A2 COL5A3 COL6A2 COL6A3 COL7A1 COL8A2 COLGALT1 COMP COPA CRLF1 CTHRC1 CXCL1 CXCL12 CXCL6 CXCL8 DAB2 DCN DKK1 DPYSL3 DST ECM1 ECM2 EDIL3 EFEMP2 ELN EMP3 ENO2 FAP FAS FBLN1 FBLN2 FBLN5 FBN1 FBN2 FERMT2 FGF2 FLNA FMOD FN1 FOXC2 FSTL1 FSTL3 FUCA1 FZD8 GADD45A GADD45B GAS1 GEM GJA1 GLIPR1 GPC1 GPX7 GREM1 HTRA1 ID2 IGFBP2 IGFBP3 IGFBP4 IL15 IL32 IL6 INHBA ITGA2 ITGA5 ITGAV ITGB1 ITGB3 ITGB5 JUN LAMA1 LAMA2 LAMA3 LAMC1 LAMC2 LGALS1 LOX LOXL1 LOXL2 LRP1 LRRC15 LUM MAGEE1 MATN2 MATN3 MCM7 MEST MFAP5 MGP MMP1 MMP14 MMP2 MMP3 MSX1 MXRA5 MYL9 MYLK NID2 NNMT NOTCH2 NT5E NTM OXTR P3H1 PCOLCE PCOLCE2 PDGFRB PDLIM4 PFN2 PLAUR PLOD1 PLOD2 PLOD3 PMEPA1 PMP22 POSTN PPIB PRRX1 PRSS2 PTHLH PTX3 PVR QSOX1 RGS4 RHOB SAT1 SCG2 SDC1 SDC4 SERPINE1 SERPINE2 SERPINH1 SFRP1 SFRP4 SGCB SGCD SGCG SLC6A8 SLIT2 SLIT3 SNAI2 SNTB1 SPARC SPOCK1 SPP1 TAGLN TFPI2 TGFB1 TGFBI TGFBR3 TGM2 THBS1 THBS2 THY1 TIMP1 TIMP3 TNC TNFAIP3 TNFRSF11B TNFRSF12A TPM1 TPM2 TPM4 VCAM1 VCAN VEGFA VEGFC VIM WIPF1 WNT5A
Column: CAS-116-643-s005.xlsx-Supplementary_Table_S4-Unnamed_2

Paper: PMC11875780
